Paper: PMC9972686
Gene lists read by software from the paper's tables and supplementary files (Rummagene). Names were converted to human gene symbols, whatever the organism studied; row order is not kept.

Column: 13000_2023_Article_1317.nxml--Marker
Caption: analyses in relation to the individual tumor types are summarized in Tables 2 and **3**  Overview of the expression of 26 markers based on categorical scoring: positive (≥ 5% positive tumor cells) vs. negative (< 5% positive tumor cells) casesERn positiven negativePRPAX8ARID1APTENHNF1BNapsin ACDX2NTRKMUC4BRG1PAX2MammaglobinSATB2RB1AMACRTTF1Cyclin E1StatminBCORL1CAMLMP2CD44Ki67p16ap53a
Genes (16): AMACR, ARID1A, BCOR, CD44, CDX2, HNF1B, L1CAM, MUC4, PAX2, PAX8, PSMB9, PTEN, RB1, SATB2, SMARCA4, TTF1

Column: 13000_2023_1317_MOESM1_ESM.docx-0-Marker
Caption: Additional file 1: TableS1. List of antibodies. TableS2. Overview of optimal cut-offs for the selected markers distinguishingbetween HGSC vs. LGSC and LGSC vs. mSBT. Suitable markers are marked in bold,based on sensitivity and specificity
Genes (14): AMACR, BCOR, CD44, CDX2, MUC4, PAX2, PAX8, PSMB9, PTEN, RB1, SATB2, SMARCA4, SMARCB1, TTF1
